Paper: PMC6445595
Source: Rummagene, which extracts columns of genes from supplementary tables. Genes are given as human symbols even where the study used another organism, and not in the table's order.

Column: ijmm-43-05-2086.nxml--Gene
Caption: the SYBR-Green fluorescence signal. The primer sequences of the target genes are listed in **Table I**  Primer sequences for reverse transcription-quantitative polymerase chain reaction analysisHO-1CXCR3GAPDHMLK3MKK3P38ATF2CHOP10MEF2CPCNAZO-1
Genes (10): ATF2, CXCR3, DDIT3, GAPDH, HMOX1, MAP2K3, MAP3K11, MEF2C, PCNA, TJP1
